Paper: PMC13655456
Gene lists read by software from the paper's tables and supplementary files (Rummagene). Names were converted to human gene symbols, whatever the organism studied; row order is not kept.

Column: v1.xml-Table_1-State
Genes (5): ADK, BSG, COX5A, FLT3LG, MTR
